Paper: PMC8906552 (part 1 of 2)
Source: Rummagene, which extracts columns of genes from supplementary tables. Genes are given as human symbols even where the study used another organism, and not in the table's order.

Column: supp_078754.121_Supplemental_Table_S3.xlsx-HC_circRNA-geneName; supp_078754.121_Supplemental_Table_S3.xlsx-DE_HC_circRNA-geneName
Caption: Supplemental Material
Genes (1498): AAGAB AARS1 AATF ABCC1 ABCC4 ABHD2 ABRAXAS1 ACACA ACADM ACAP2 ACER3 ACSF3 ACTN1 ACTR2 ACTR3B ACVR2A ADAM10 ADARB1 ADGRE2 ADPGK AEBP2 AFF1 AFF2 AFF4 AFTPH AGGF1 AGK AGO3 AGPAT5 AGTPBP1 AHCTF1 AHRR AKT2 AKT3 ALMS1 ALS2 AMBRA1 AMD1 AMFR AMOTL1 ANGPT1 ANK1 ANKAR ANKHD1 ANKIB1 ANKLE2 ANKMY1 ANKRD11 ANKRD12 ANKRD13C ANKRD17 ANKRD36C ANO10 ANO2 ANXA7 AP4E1 AP4S1 APBA2 APLF APPL1 ARAP1 ARCN1 ARFGEF1 ARFGEF2 ARHGAP10 ARHGAP12 ARHGAP18 ARHGAP21 ARHGAP32 ARHGAP5 ARHGAP6 ARHGAP9 ARHGEF12 ARHGEF7 ARHGEF9 ARID2 ARID4A ARIH1 ARL13B ARL8B ARMC8 ARPC1B ASAP1 ASAP2 ASCC3 ASH1L ASH2L ASPH ASXL1 ASXL2 ATAD2 ATAD2B ATF1 ATF6 ATF7IP ATL2 ATM ATP11B ATP23 ATP2C1 ATP5F1C ATP6V0A1 ATP6V0A2 ATP7A ATP8A1 ATP9B ATXN10 ATXN2 ATXN7 AURKA AXIN1 AZIN1 BABAM1 BACH1 BANP BARD1 BAZ1A BAZ1B BBS9 BBX BCAT1 BFAR BIN2 BIRC2 BIRC6 BLVRB BMP2K BMPR2 BRAF BRAP BRCA1 BRD10 BRIP1 BRWD1 BRWD3 BTAF1 BTBD10 BTBD7 BUB1 BZW2 C1QTNF3 C2orf15 C2orf42 C6orf136 CACTIN CAMLG CAMSAP1 CAMTA1 CANX CAP1 CAPRIN1 CAPZA1 CARF CARMIL1 CARNMT1 CASP2 CASP8AP2 CBFA2T2 CBFB CCAR1 CCDC126 CCDC134 CCDC14 CCDC18 CCDC66 CCDC7 CCDC9 CCDC91 CCNB1 CCNT2 CCNYL1 CCSER1 CCSER2 CCT2 CCZ1B CD109 CD226 CD2AP CDC14A CDC14B CDC27 CDC42 CDC42BPB CDK13 CDK17 CDK19 CDK5RAP2 CDK7 CDK8 CDKAL1 CDR2 CDYL CDYL2 CELF2 CENPK CEP128 CEP192 CEP295 CEP350 CEP43 CEP57 CEP57L1 CEP70 CEP72 CEP85 CEP85L CEPT1 CGAS CHAF1A CHD1 CHD1L CHD2 CHD4 CHD6 CHD7 CHD9 CHEK2 CHFR CHMP5 CHSY1 CKAP5 CLASP1 CLASP2 CLCN4 CLEC16A CLIP1 CLIP2 CLNS1A CLPX CLTA CMPK1 CNOT1 CNOT10 CNOT2 CNOT6 CNOT6L CNOT8 CNPY3 CNST CNTLN CNTRL CNTROB COA1 COCH COG3 COL24A1 COP1 COPA COPB1 CORO1C CPEB3 CPSF2 CPSF6 CPT1A CRAMP1 CRBN CREB3L2 CREBBP CRKL CRLF3 CRPPA CRY2 CSE1L CSF2RB CSGALNACT2 CSNK1G1 CSNK1G3 CSPP1 CSTF3 CTBP1 CTBP2 CTCF CTDP1 CTDSPL2 CTNNA1 CTNNB1 CTPS1 CUL3 CUL5 CUX1 CWC27 CYP51A1 DAAM1 DAGLB DAP3 DCAF12 DCAF6 DCBLD2 DCP2 DCTN6 DCUN1D4 DDHD2 DDI2 DDX17 DDX21 DDX50 DDX6 DEK DENND1A DENND3 DENND4A DENND4C DGKD DHDDS DHPS DHTKD1 DHX29 DHX34 DHX35 DIAPH1 DIAPH3 DISC1 DLG1 DMC1 DMXL1 DNA2 DNAH14 DNAI4 DNAJA1 DNAJB12 DNAJB6 DNAJC1 DNAJC16 DNAJC3 DNAJC5 DNAJC6 DNM1L DNM3 DNMT3B DNTTIP2 DOCK1 DOCK11 DOCK5 DOCK8 DOP1B DOT1L DPP3 DPP8 DPY19L1 DROSHA DTL DYM DYNC1H1 DYNC2I1 DYRK1A EAF2 ECE1 ECPAS ECSIT EDC3 EDEM3 EEF1AKMT1 EEFSEC EFCAB13 EFR3A EGF EHBP1 EHMT1 EIF2AK1 EIF2S2 EIF3D EIF3H EIF4B EIF4ENIF1 EIF4G3 ELF1 ELF2 ELK4 ELMO1 ELMOD3 ELP3 EMC2 ENGASE ENO3 EP300 EPB41 EPS15 ERBIN ERC1 ERCC6L2 ERI3 ESCO1 ESPL1 ESYT2 ETFA ETNK1 ETV6 EXOC3L2 EXOC5 EXOC6 EXOC6B EXOSC9 EXT2 EYA3 EZH2 F13A1 FAF1 FAM114A2 FAM120A FAM13B FAM185A FAM193A FAM216A FAM228B FAM53B FANCB FANCL FAR2 FARSA FASTKD1 FBXL17 FBXL3 FBXO11 FBXO30 FBXO7 FBXW4 FBXW7 FCHO2 FCHSD2 FDFT1 FER FGD3 FGGY FHIP2A FIP1L1 FKBP5 FKBP8 FLI1 FLVCR1 FMC1-LUC7L2 FNBP4 FNDC3A FNDC3B FNIP1 FNIP2 FOCAD FOXJ3 FOXK2 FOXN2 FOXO3 FRYL FTO FUT8 FXR1 FYB1 G3BP1 G3BP2 GAB3 GABPB1 GABPB2 GALK2 GALNT7 GANAB GAPVD1 GATAD2A GCLM GCN1 GDAP2 GDI2 GFM2 GFPT1 GINS1 GK GLB1 GLCE GLG1 GLS GMEB1 GMIP GMPS GNAI2 GNAQ GNAZ GNB1 GNB4 GOLGA1 GOLGA4 GOLIM4 GOLM2 GOLPH3 GON4L GOSR1 GPATCH1 GPATCH2L GPBP1 GPBP1L1 GPHRA GPN3 GRAMD4 GRB10 GRHPR GRK3 GSAP GSE1 GSK3B GSPT1 GTF2E1 GTF2F2 GTF2I GTF2IRD2 GTF3C2 GUCY1A1 GUCY1B1 GUSB HABP4 HACD1 HACE1 HADHB HAT1 HAUS1 HAUS6 HBS1L HDAC5 HDAC9 HDGFL3 HECTD1 HECTD4 HELZ HERC1 HERC2 HERC4 HERPUD2 HGD HIBADH HINFP HIPK2 HIPK3 HK1 HMG20A HMGCL HMGCS1 HNRNPC HNRNPLL HNRNPM HOOK3 HP1BP3 HPCAL1 HPRT1 HPS4 HPS5 HPSE HROB HSPA4 HSPA9 HTT HUWE1 HYCC1 IARS1 IBTK ICA1 IGF1R IGF2BP1 IGF2BP3 IGF2R IKBKB IKZF1 IL27RA ILF2 ILKAP ILRUN ING5 INPP4B INPP5A INPP5B INSIG1 INTS2 INTS6L IPO11 IPO7 IQGAP1 IRAG2 IRAK3 ISOC1 ITCH ITFG2 ITGB3 JAK2 KALRN KANSL1 KANSL1L KAT6A KATNA1 KATNAL1 KDM1A KDM1B KDM4B KDM4C KDM5A KDM5B KDM8 KIAA0319L KIF20B KIF2A KIF2C KIF4A KLHDC1 KLHDC10 KLHDC4 KLHL2 KLHL24 KLHL5 KLHL8 KMT2C KMT2E KMT5B KNTC1 KPNA5 KPNB1 KRABD5 KRIT1 KTN1 LAPTM4B LARP1B LARP4 LARP4B LAT2 LCA5 LCLAT1 LCOR LCORL LDLR LDLRAD3 LDLRAD4 LEPROTL1 LIMK2 LIMS1 LIN54 LINS1 LMBR1 LMBR1L LMF1 LNPK LONP2 LPGAT1 LPIN1 LPIN2 LRBA LRCH1 LRCH3 LRP6 LRPPRC LRRFIP2 LRWD1 LSM14A LTBP1 LUC7L3 LYN LYST LZIC MACF1 MAD1L1 MAML3 MAN1A2 MAN2A1 MANBA MAP2K1 MAP2K4 MAP3K1 MAP3K4 MAP3K5 MAPDA MAPK1 MAPK8 MAPK9 MAPKAP1 MAPKAPK3 MAPRE2 MARK4 MAST4 MASTL MATR3 MBNL1 MBOAT2 MBP MBTD1 MCCC1 MCCC2 MCFD2 MCM10 MCM6 MCTP1 MCTP2 MCU MDM2 MDM4 MDN1 ME1 ME2 ME3 MED12L MED13 MED13L MEF2C MEGF8 MEIS1 MEMO1 METTL25 METTL3 METTL6 METTL8 MFN2 MFNG MFSD8 MGA MGAT5 MGLL MIB1 MICU1 MIER1 MIGA1 MIMS1 MINDY3 MITD1 MKLN1 MKRN2 MLH3 MLLT1 MLYCD MMRN1 MNAT1 MND1 MOB1B MOB3A MPHOSPH9 MPP1 MPP7 MRE11 MRPL2 MRPL47 MRPS35 MRS2 MRTFA MSANTD3 MSANTD3-TMEFF1 MSH3 MTDH MTHFD2L MTMR3 MTNAP1 MTO1 MTR MTRF1 MTSS1 MYCBP2 MYH9 MYLK MYO15B MYO9B N4BP1 N4BP2L2 NAA15 NAA16 NAA25 NAA35 NAB1 NAE1 NAP1L4 NASP NBAS NCAPD2 NCAPG NCOA1 NCOA2 NCOA4 NCOA6 NCOR1 NCOR2 NDST3 NDUFA10 NDUFB2 NDUFS1 NDUFS4 NDUFV2 NEIL3 NEK4 NEK6 NEK7 NEK9 NEMF NF1 NF2 NFAT5 NFATC1 NFATC3 NFX1 NHLRC2 NIPBL NLK NMNAT1 NMRAL1 NMT1 NNT NOL10 NOL12 NOLC1 NOP14 NOP58 NPAT NPEPPS NPLOC4 NPM1 NRDC NRIP1 NSD2 NSD3 NSUN2 NT5C3A NUCB1 NUDC NUFIP2 NUP107 NUP153 NUP155 NUP205 NUP35 NUP42 NUP43 NUP50 NUP54 NUP98 NUSAP1 OFD1 OGA OGDH OGG1 OMA1 OPHN1 ORC2 ORC4 OTUD4 OXCT1 OXNAD1 OXR1 P2RX1 P4HB PACSIN2 PAFAH1B2 PAIP2 PAK2 PAN3 PANK2 PANK3 PAPSS1 PARD3 PARG PASK PATL1 PCCA PCM1 PCMT1 PCMTD1 PCNT PCSK6 PDAP1 PDCD10 PDCD11 PDE3A PDE5A PDHX PDIA3 PDIA4 PDIA6 PDK1 PDLIM5 PDPK1 PDS5A PDS5B PEX6 PFKFB4 PFKP PGAP3 PGS1 PHACTR1 PHC3 PHF12 PHF14 PHF20 PHF21A PHF3 PHIP PHKB PI4KB PIAS1 PIAS2 PIBF1 PICALM PIGN PIK3C3 PIK3CB PIK3R1 PIKFYVE PIP4K2A PIP4P2 PIP5K1C PITPNB PITPNC1 PKHD1L1 PKN1 PKN2 PLA2G4A PLCG2 PLEK PLEKHM1 PLEKHM2 PLEKHM3 PLOD2 PLPBP PLXDC2 PLXNC1 PMS1 PNN POLD1 POLE2 POLI POLK POLQ POLR2A POM121 PPA2 PPFIA1 PPHLN1 PPIA PPM1B PPM1D PPP1CB PPP1R12A PPP1R12C PPP1R3E PPP2R3B PPP2R5A PPP4R3A PPP6R1 PPP6R2 PPP6R3 PRDM2 PRELID2 PRIMPOL PRKAA1 PRKACB PRKAR1B PRKCB PRKCQ PRKD3 PRMT5 PRMT9 PRORP PROSER2 PRPSAP1 PRPSAP2 PRR14L PRRC2B PRRC2C PRRG1 PRUNE1 PSEN1 PSMA7 PSMB5 PSMD14 PSME3 PSME3IP1 PSPC1 PSTPIP2 PTBP3 PTDSS1 PTER PTGES3 PTGR1 PTK2 PTP4A2 PTPN12 PTPN22 PTPN7 PTPRA PTTG1IP PUM1 PUM2 PUS7 PWWP2A QKI QSER1 QTMAN R3HCC1L R3HDM1 RAB21 RAB23 RAB27B RAB2A RAB3GAP2 RAB3IP RAB6A RAB7A RABEP1 RABGAP1 RABGEF1 RACGAP1 RAD18 RAD23B RALB RALBP1 RALGAPA1 RALY RANBP17 RANBP9 RAP1B RAPGEF6 RARS1 RASA1 RASA3 RASAL2 RASGRP3 RBBP8 RBL1 RBL2 RBM14-RBM4 RBM23 RBM27 RBM33 RBM34 RBM39 RBM41 RBM5 RBM6 RBX1 RC3H1 RCL1 RDH11 RDX RELCH RELL1 REPS1 RERE REV1 REXO4 RFC1 RGS10 RHBDD1 RHEB RHOBTB3 RHOF RHOT1 RIC1 RICTOR RIN3 RIPK1 RIT1 RLF RMDN3 RMND5A RNASEH2B RNF10 RNF111 RNF13 RNF138 RNF169 RNF170 RNF19B RNF216 RNF220 RNF24 RNF4 RPA1 RPAP2 RPRD1A RPRD1B RPRD2 RPS5 RPS6KA5 RPS6KC1 RPTOR RREB1 RRM2 RSF1 RSL1D1 RSRC1 RSU1 RTN4 RUFY1 RUNX1 RUSC2 RYK SAFB SAFB2 SAMD8 SANBR SARNP SART3 SATB1 SAV1 SBDS SBNO1 SCAF11 SCAF8 SCAP SCARF1 SCFD1 SCLT1 SCMH1 SCYL2 SDCCAG8 SDF4 SEC11A SEC22A SEC31A SEC62 SEC63 SEL1L3 SELENOI SEMA4B SENP1 SENP2 SENP5 SENP6 SEPSECS SERGEF SERPINE2 SESTD1 SETD2 SETD3 SETDB2 SF3B3 SFI1 SFMBT1 SFMBT2 SGMS1 SH2B3 SH3RF1 SHKBP1 SHOC2 SHPRH SIL1 SIRT5 SKA3 SKAP2 SLAIN1 SLAIN2 SLC15A4 SLC20A2 SLC22A23 SLC24A3 SLC25A13 SLC25A16 SLC25A26 SLC25A48 SLC30A5 SLC30A6 SLC30A9 SLC33A1 SLC38A1 SLC39A8 SLC39A9 SLC43A1 SLC45A4 SLC4A7 SLC60A2 SLC6A6 SLC71A1 SLC7A6 SLC8A3 SLC9A9 SLF1 SLF2 SLFN11 SLMAP SLTM SLX4IP SMAD2 SMAD5 SMARCA2 SMARCA5 SMARCC1 SMC1A SMC3 SMG1 SMO SMYD3 SND1 SNRK SNRNP48 SNX11 SNX13 SNX14 SNX25 SNX5 SNX6 SOD2 SOS1 SOS2 SP100 SP3 SPAST SPCS2 SPECC1 SPECC1L SPG11 SPI1 SPIDR SPPL3 SQLE SRBD1 SRCAP SRSF4 SSH2 SSX2IP ST3GAL3 ST8SIA6 STAG1 STAM STAM2 STARD3NL STAU2 STIL STK24 STK3 STK38 STK39 STK4 STK40 STOM STON2 STRN3 STT3B STX6 STXBP5 SUCLG2 SUCO SUMF1 SUN2 SUPT16H SUPT20H SUSD1 SUV39H2 SUZ12 SYPL1 TAF2 TAF4 TAOK1 TAOK3 TARS2 TARS3 TASOR TAX1BP1 TBC1D1 TBC1D12 TBC1D14 TBC1D31 TBC1D5 TBCD TBCEL TBPL1 TCEA1 TCEANC TCF20 TCF25 TDRD3 TENT2 TENT4A TEP1 TERF2 TET1 TET2 TEX2 TGFB1 THUMPD2 TICRR TIMM23 TIMM23B TIMMDC1 TIPARP TLK1 TM7SF3 TM9SF1 TM9SF3 TMCC1 TMCC2 TMED2 TMEM131L TMEM135 TMEM138 TMEM164 TMEM165 TMEM181 TMEM184B TMEM245 TMEM59 TMEM87A TMEM91 TMPO TMTC3 TNFAIP8L2-SCNM1 TNFRSF11A TNFRSF21 TNIK TNK2 TNPO2 TNPO3 TNRC6C TOLLIP TOP1 TOP2A TP53BP2 TPM3 TPM4 TPP2 TPST2 TPX2 TRA2B TRAPPC10 TRAPPC9 TRIM24 TRIM33 TRIM35 TRIM37 TRIM58 TRIP11 TRIP12 TRMT2B TRNT1 TRPC1 TRPC6 TRPM7 TRPS1 TRRAP TSN TSNAX TSPAN15 TTBK2 TTC13 TTC27 TTC3 TTC39C TTC7A TTC7B TUBGCP3 TUBGCP4 TUT4 TUT7 TVP23C-CDRT4 TXK TXNDC16 TXNL4B TYW1 U2AF1 UBA2 UBAC2 UBAP2 UBAP2L UBASH3B UBE2C UBE2D2 UBE2G1 UBE2J2 UBE2K UBE2Q2 UBE3A UBE3C UBE3D UBN2 UBQLN1 UBR1 UBR2 UBR3 UBR5 UBXN2A UBXN4 UBXN7 UCHL3 UGGT1 UGGT2 UGP2 UHRF1 UHRF2 UIMC1 UPF2 UQCC1 URI1 USO1 USP1 USP10 USP13 USP14 USP25 USP3 USP30 USP31 USP32 USP33 USP34 USP4 USP48 USP7 USP8 UTP18 UTP4 UTRN UXS1 VAMP3 VAPA VAPB VASP VAV3 VCL VDAC3 VMP1 VPS13A VPS13B VPS13C VPS13D VPS35 VPS35L VPS36 VPS37A VPS8 VRK1 VRK2 VTA1 VWA5A VWA8 WDHD1 WDPCP WDR1 WDR20 WDR37 WDR43 WDR44 WDR7 WNK1 WSB1 WWC3 XPNPEP3 XPO1 XPO6 XRN2 YAF2 YEATS2 YES1 YPEL2 YTHDF2 YWHAE YY1AP1 ZBTB11 ZBTB16 ZBTB35 ZBTB44 ZBTB46 ZC3H11A ZC3H12C ZC3H13 ZC3H14 ZC3H7B ZC3HAV1 ZC3HC1 ZCCHC17 ZCCHC2 ZCCHC4 ZCCHC7 ZDHHC20 ZDHHC21 ZEB2 ZFAND6 ZFAT ZFPM1 ZFPM2 ZFR ZFX ZFYVE1 ZGRF1 ZKSCAN1 ZMYM2 ZMYM4 ZMYM5 ZMYND11 ZMYND8 ZNF133 ZNF148 ZNF236 ZNF286A ZNF292 ZNF362 ZNF367 ZNF398 ZNF418 ZNF430 ZNF451 ZNF638 ZNF644 ZNF652 ZNF680 ZNF730 ZNF766 ZNF800 ZNF81 ZNFX1 ZP3 ZRANB1 ZUP1 ZWILCH ZZEF1 ZZZ3

Column: supp_078754.121_Supplemental_Table_S2.xlsx-DE_HC_circRNA-geneName
Caption: Supplemental Material
Genes (442): AARS1 AATF ABCB6 ABCC4 ABHD2 AFF1 AFF4 AGTPBP1 AKAP7 ANK1 ANKIB1 ANKRD12 ANKRD13C ANKRD17 ANKRD42 ANP32B ANP32E APLF AREL1 ARHGAP12 ARHGEF12 ARID1A ARID4A ARL13B ASAP1 ASH1L ASH2L ASPH ASXL1 ATAD2 ATF2 ATG2B ATP2B1 ATP6V0A1 ATP7A ATXN2 AURKA BACH1 BARD1 BAZ2A BCAS3 BMP2K BMPR2 BNIP3L BPTF BRAF BRAP BRIP1 BRWD1 CACYBP CAPRIN1 CAPZA1 CARNMT1 CCDC126 CCDC66 CCDC7 CCDC9 CCDC91 CCT2 CDH1 CDK8 CDYL CEP135 CEP192 CEP20 CEP70 CEP85 CEPT1 CHD1 CHD2 CHMP5 CHPT1 CLIP1 CLK1 CLPX CNOT2 CNOT6L CNOT8 CORO1C CPEB4 CPSF6 CREB3L1 CREBBP CREBRF CRKL CRY1 CSNK1G3 DCP2 DCUN1D4 DDHD1 DDI2 DDX17 DDX21 DDX3Y DEK DENND4A DKC1 DNA2 DNAJB6 DNAJC2 DNAJC5 DNAJC6 DNTTIP2 DOT1L DPF3 DYNC1H1 EIF2AK1 EIF3B EIF3H EIF4G2 EIF5 ELF1 ELF2 ELK4 EMC3 EMSY EP300 EPB41 EPS15 ERBIN EZH1 FAM13B FBRS FBXO30 FBXO7 FBXO9 FBXW7 FCHO2 FGFR1OP2 FIP1L1 FKBP8 FLACC1 FLCN FNIP1 FOXO3 FOXP1 FXR1 GAB1 GAPVD1 GATAD2A GCLM GCNA GDI2 GMPS GNB1 GPBP1 GPBP1L1 GPHRB GSE1 HAGH HAT1 HBP1 HDAC5 HECTD4 HERC1 HIPK2 HIPK3 HMGCS1 HNRNPA2B1 HNRNPC HNRNPH3 HNRNPM HNRNPU HP1BP3 HSPA9 IARS1 IGF2R IL6ST ILKAP ILRUN INTS6L IQSEC1 JMJD1C KANSL1L KDM1A KDM4C KDM5A KDM5B KHDC4 KIF20B KLHL24 KLHL8 KMT2C KMT2E KPNA5 LAMP1 LARP1B LINS1 LPIN2 LRCH3 LUC7L3 MACO1 MAN1A1 MAN1A2 MAN2A1 MAP3K1 MAPK1 MBNL2 MBOAT2 MDM2 MED13 METTL3 METTL8 MIB1 MIER1 MINDY3 MINPP1 MKLN1 MORC3 MORF4L1 MPP1 MTMR3 MYBL2 N4BP2L2 NAP1L4 NARS1 NBAS NCAPG NCOA4 NEIL3 NEK1 NEMF NF1 NFAT5 NFATC3 NHLRC2 NIPBL NR3C1 NSD3 NUDT4 NUP153 NUP42 NUP54 NUP98 NUSAP1 OAT OGDH OGT ORC4 PAIP2 PCM1 PCMTD1 PCNT PDHX PHC3 PHF21A PHIP PHLPP2 PICALM PIP4K2A PKN2 PLCL2 PLEKHM1 PMS2 PNN POC1B POLE2 POLR2A PPHLN1 PPM1B PPP2CA PPP6R1 PRRC2C PSMA7 PSMD2 PSME4 PTGES3 PTP4A2 PTPN4 PTPRA PTTG1IP QKI RAB3IP RAB7A RAD23B RANBP2 RANBP9 RAPGEF2 RARS1 RBL1 RBM33 RBM39 RCL1 RELL1 RERE REV1 REV3L RFC1 RHAG RHBDD1 RHOBTB3 RHOT1 RICTOR RIOK3 RLF RMC1 RMND5A RNF10 RNF13 RNF169 RNF217 RPRD1B RRAD RSF1 RSRC1 RTN4 SAFB SAFB2 SART3 SBDS SCAF4 SCAF8 SCLT1 SCMH1 SCYL2 SDE2 SDF4 SEC24B SEC62 SETD2 SETD3 SF3B3 SFPQ SGMS1 SIK3 SIRT5 SKA3 SKIL SKP1 SLAIN2 SLK SLTM SMARCA5 SMC4 SMG1 SNX5 SOD2 SOX6 SPAG9 SPECC1 SPPL3 SQSTM1 SRCAP SRRM2 STAG2 STAM STIL STK17A STK17B STRN3 STT3B SUCO SWT1 TAB2 TASOR TAX1BP1 TBC1D31 TBCEL TBPL1 TCEA1 TCEANC TCF25 TERF2 TET2 TFRC TIMM23 TLCD4 TM9SF3 TMCC2 TMED2 TMEM138 TMEM165 TMEM50A TNPO1 TOP1 TOR1AIP2 TRA2B TRIM24 TRPM7 TRRAP TUT7 TXNDC16 UBAC2 UBAP1 UBAP2 UBAP2L UBE2F UBE2G1 UBE2K UBE2Q2 UBE3A UBN2 UBQLN1 UBR2 UBR5 UBXN4 UBXN7 UGGT2 UIMC1 UPF2 UQCRC2 USP1 USP12 USP15 USP25 USP32 USP33 USP48 USP7 VAPA VAPB VPS13A VPS13B VRK1 VRK2 WAPL WASHC2C WNK1 WWC3 XPO1 XPO7 XRN1 YWHAZ ZBTB7A ZC3H11A ZC3H13 ZC3H6 ZC3HAV1 ZCCHC2 ZEB1 ZFAND6 ZFC3H1 ZKSCAN1 ZMYM5 ZMYND8 ZNF148 ZNF207 ZNF236 ZNF451 ZNF638 ZNFX1 ZRANB1

Column: supp_078754.121_Supplemental_Table_S2.xlsx-CLR-geneName
Caption: Supplemental Material
Genes (559): AARS1 AATF ABCB6 ABCC4 ABHD2 ABI1 AFF1 AFF4 AGTPBP1 AKAP7 ANK1 ANKIB1 ANKRD12 ANKRD13C ANKRD17 ANKRD42 ANP32B ANP32E APLF AREL1 ARHGAP12 ARHGEF12 ARID1A ARID4A ARID4B ARL13B ASAP1 ASH1L ASH2L ASPH ASXL1 ATAD2 ATF2 ATG2B ATOSA ATP2B1 ATP5F1C ATP6V0A1 ATP7A ATXN2 AURKA AZIN1 BACH1 BARD1 BAZ1B BAZ2A BBOF1 BCAS3 BMP2K BMPR2 BNIP3L BPTF BRAF BRAP BRIP1 BROX BRWD1 BTBD7 CACYBP CALM2 CAMSAP1 CAPRIN1 CAPZA1 CARNMT1 CCDC126 CCDC66 CCDC7 CCDC9 CCDC91 CCT2 CDC27 CDH1 CDK8 CDYL CEP135 CEP192 CEP20 CEP70 CEP85 CEPT1 CHD1 CHD2 CHD4 CHMP5 CHPT1 CLIP1 CLK1 CLPX CMPK1 CNOT10 CNOT2 CNOT6L CNOT8 CORO1C CPEB4 CPSF6 CREB3L1 CREBBP CREBRF CRKL CRY1 CSE1L CSNK1G3 DCP2 DCUN1D1 DCUN1D4 DDHD1 DDI2 DDX17 DDX21 DDX3Y DEK DENND4A DHX33 DKC1 DLG1 DMC1 DNA2 DNAJB6 DNAJC2 DNAJC3 DNAJC5 DNAJC6 DNASE2 DNTTIP2 DOT1L DPF3 DVL2 DYNC1H1 ECPAS ECT2 EIF2AK1 EIF3B EIF3H EIF3J EIF4G2 EIF5 ELF1 ELF2 ELK4 EMC3 EMSY EP300 EPB41 EPRS1 EPS15 ERBIN ESYT2 EZH1 FAM133B FAM13B FAM53B FBRS FBXO30 FBXO7 FBXO9 FBXW7 FCHO2 FGFR1OP2 FHDC1 FIP1L1 FKBP5 FKBP8 FLACC1 FLCN FNIP1 FOXO3 FOXP1 FXR1 GAB1 GAPVD1 GATAD2A GATAD2B GCLM GCN1 GCNA GDI2 GGA3 GGNBP2 GLS GLYR1 GMPS GNB1 GOLGA4 GON4L GPBP1 GPBP1L1 GPHRB GRAMD4 GSE1 HAGH HAT1 HBP1 HBS1L HDAC5 HECTD4 HERC1 HIPK2 HIPK3 HMGCS1 HNRNPA2B1 HNRNPC HNRNPH3 HNRNPM HNRNPU HP1BP3 HSF5 HSPA9 IARS1 IGF2R IL6ST ILKAP ILRUN INTS6 INTS6L IQSEC1 JMJD1C KANSL1L KDM1A KDM4C KDM5A KDM5B KDM6A KHDC4 KIAA0232 KIF15 KIF20B KIF23 KLHL24 KLHL8 KMT2C KMT2E KPNA5 KTN1 LAMP1 LARP1B LCLAT1 LDLR LINS1 LPIN2 LRBA LRCH3 LUC7L3 MACO1 MAN1A1 MAN1A2 MAN2A1 MANBA MAP3K1 MAP4K5 MAPK1 MARF1 MBNL2 MBOAT2 MCM10 MCM5 MDM2 MED13 METTL3 METTL8 MGA MIB1 MICU1 MIER1 MINDY3 MINPP1 MIS18BP1 MITD1 MKLN1 MORC3 MORF4L1 MPP1 MTMR3 MYBL2 N4BP2L2 NAB1 NAP1L4 NARS1 NBAS NCAPG NCOA4 NEIL3 NEK1 NEMF NF1 NFAT5 NFATC3 NHLRC2 NIPBL NR3C1 NSD3 NUDT4 NUP153 NUP42 NUP54 NUP98 NUSAP1 NXF1 OAT OFD1 OGDH OGT OPTN ORC4 PAIP2 PALS1 PCM1 PCMTD1 PCNT PDHX PDK1 PER1 PHACTR4 PHC3 PHF12 PHF21A PHIP PHLPP2 PICALM PIK3C2A PIP4K2A PITHD1 PKN2 PLCL2 PLEKHM1 PMS2 PNN POC1B POLE2 POLG2 POLR2A PPHLN1 PPIL4 PPM1B PPM1D PPP2CA PPP6R1 PRRC2C PSMA7 PSMD2 PSME4 PTBP3 PTGES3 PTP4A2 PTPN4 PTPRA PTTG1IP QKI RAB3IP RAB7A RABGAP1L RAD23B RANBP2 RANBP9 RAPGEF2 RARS1 RBL1 RBM23 RBM33 RBM39 RCL1 RELL1 RERE REV1 REV3L RFC1 RHAG RHBDD1 RHOBTB3 RHOT1 RICTOR RIOK3 RLF RMC1 RMND5A RNF10 RNF13 RNF138 RNF169 RNF19A RNF217 RNF24 RPRD1B RRAD RSF1 RSRC1 RSRC2 RTN3 RTN4 SAFB SAFB2 SART3 SBDS SCAF4 SCAF8 SCLT1 SCMH1 SCYL2 SDE2 SDF4 SEC24B SEC62 SECISBP2 SENP2 SETD2 SETD3 SF3B3 SFPQ SGMS1 SIDT2 SIK3 SIRT1 SIRT5 SKA3 SKIL SKP1 SLAIN2 SLC38A2 SLC39A8 SLK SLTM SMARCA5 SMC4 SMG1 SNX5 SOD2 SOX6 SPAG9 SPECC1 SPEN SPPL3 SQSTM1 SRCAP SRPK1 SRRM2 SSX2IP STAG1 STAG2 STAM STIL STK17A STK17B STK4 STRN3 STT3B STX5 SUCO SWT1 SYF2 TAB2 TASOR TAX1BP1 TBC1D14 TBC1D31 TBCEL TBPL1 TCEA1 TCEANC TCF25 TERF2 TET2 TFRC TIMM23 TIMM23B TLCD4 TM9SF3 TMCC2 TMED2 TMEM138 TMEM165 TMEM50A TMEM59 TNFRSF21 TNPO1 TOP1 TOR1AIP2 TRA2A TRA2B TRAK2 TRIM24 TRPM7 TRRAP TUT4 TUT7 TXLNG TXNDC16 UBAC2 UBAP1 UBAP2 UBAP2L UBE2F UBE2G1 UBE2K UBE2Q2 UBE3A UBN2 UBQLN1 UBR2 UBR3 UBR5 UBXN4 UBXN7 UCHL3 UGGT2 UIMC1 UPF2 UQCRC2 USP1 USP12 USP15 USP25 USP32 USP33 USP42 USP48 USP7 USP9X UXS1 VAPA VAPB VPS13A VPS13B VRK1 VRK2 WAPL WASHC2C WNK1 WWC3 XPO1 XPO7 XRN1 YIPF6 YTHDF2 YWHAZ ZBTB35 ZBTB44 ZBTB7A ZC3H11A ZC3H13 ZC3H6 ZC3HAV1 ZCCHC2 ZCCHC7 ZCCHC8 ZEB1 ZFAND6 ZFC3H1 ZFY ZKSCAN1 ZMYM4 ZMYM5 ZMYND8 ZNF148 ZNF207 ZNF236 ZNF451 ZNF638 ZNFX1 ZRANB1

Column: supp_078754.121_Supplemental_Table_S4.xlsx-Plt_circ_RFP-V15
Caption: Supplemental Material
Genes (56): ACTR10 ADNP APOOL ARHGEF12 ASAP1 ASH2L ATP8A1 CEP350 CORO1C CRKL CSNK1G3 DNAI4 DNAJC6 EIF4G3 FAM120A FARSA FGD4 GSAP HIPK3 HSD17B12 IL7 KMT2E LARP1B LIMS1 LRBA LZIC MAST3 MBOAT2 MCCC1 MCU NCOA2 NPLOC4 NT5C2 NT5C3A PDXDC1 PPP6R2 PSME4 PTK2 RAB31 RAB6A SCLT1 SIAE SSBP2 STON2 TAOK3 THOC2 TMEM135 TRMT1L UBE2F UBXN4 VAMP3 VMP1 VPS13A WAPL ZC3H6 ZNF346
